Paper: PMC10823747
Source: Rummagene, which extracts columns of genes from supplementary tables. Genes are given as human symbols even where the study used another organism, and not in the table's order.

Column: 12879_2024_8973_MOESM1_ESM.xlsx-Supplementary_Table_5-Differentially_expressed_genes_between_Asymptomatic_and_Uninfected_samples
Genes (794): ZNG1F, VAMP5, RSAD1, ITGB3, DPYD, PFKFB2, TSLIG3C, FBLIM1, DAB2, PPP1R10, CD300LB, B3GNT5, STAB1, NOPCHAP1, KDM2A, SIRPA, SPA17, CENPL, TTC9, ADGRE5, ZNF462, LDLRAD2, ATXN2L, NOS1, USP11, CHAF1B, MYO9B, ARRB1, TP63, CSF3R, LARGE1, GTPBP1, PGR, NFATC3, KBTBD3, ATP2B1, PHRF1, ZNF672, ARID5A, GNAI1, MYLK, MAPK10, MED12, LYST, HDAC4, NBEAL2, FARP1, FFAR2, TUT7, FTSJ3, MCUR1, ADCY7, SLC35D4, GOLGA6D, CSTA, POPDC1, CLMB, DNAH14, SCN3A, KNSTRN, EMP3, SUPT6H, PIGP, PPP1R9B, PLEC, ESRRG, FOSL2, INTS1, PPIAL4G, FHIP1B, CD93, DIAPH3, PRPF8, CCL2, VANGL1, AKAP7, SHROOM1, STK40, USP44, SART3, TNFSF12-TNFSF13, SLC25A33, DNAJC5, TTC21A, COPG2, RIC3, CAVIN2, GRIK4, SRSF4, ZNF483, PLXNB2, B3GALT4, JAK2, INAFM2, CD68, CCL4L2, CCDC150, PXK, FERMT3, SP2, MCMDC2, ZC4H2, SNTG1, B4GALT1, SGSM1, PRORP, UHRF1, ROCK1, RNASE6, AP1S2, PRPF6, MROH7, TEX9, FITM2, FAAP20, PROX1, ANKRD11, GPAM, ZNF385A, KDM6B, GIMAP4, DYNC1LI2, F13A1, ZYX, SGCE, LMTK1, RARA, CCDC9, ST14, SCUBE1, ELF1, UBE4A, NT5DC3, HOOK1, OGFR, PAAF1, LSP1, TMEM40, PAF1, HLCS, EMILIN2, GCNT2, RGS18, ZNF556, STEAP4, KIF24, DYNC2I2, MRPL48, FLII, SLC6A20, REG4, NDRG1, AKAP19, UBA7, SERPINB2, CGRRF1, CTSZ, DENND5B, PRTG, HDDC2, FKBP7, DLL1, HILPDA, CENPH, SRRM2, TNFRSF1A, USP24, LILRA4, NUP98, APLP2, OR10Z1, C1R, LTBP2, CEP131, WSB1, FGF13, DNAJC5B, CLCN6, STK10, DNAL1, CCL3, TPM4, TZMP1, TBC1D2, MPDZ, TMEM200A, PGM3, ZNF185, MUC12, DOC2A, NOD2, SP1, RUFY1, SAMD9, CES1, PLEKHH3, PLXND1, CFL2, PBLD, PCDH9, SLC11A1, FAM221A, TLN1, MAD2L1, TSHR, SMIM8, NHERF1, PSD3, ZSWIM6, BIRC6, PRELID2, FAM111B, ZNF677, TBX21, TMEM272, CTAGE6, AKNA, RGS1, CCHCR1, HJURP, FGR, CCDC34, FANCE, ZNF519, ARAP1, TLR2, FGD4, DENND4C, ZBTB10, MAGED1, CLYBL, TASL, OR8H1, RUNX3, CLEC10A, DSEL, CMTR1, USP36, TNIK, ZNF583, THRAP3, POU4F1, KCNJ16, TOR4A, ZNG1C, NEK10, FGGY, SPC24, C19orf47, GRIN2A, PCDH7, HDGFL3, PTPMT1, CTDSPL, SULF2, NFKBID, CDC42SE1, MSN, SLC35E3, MYO1G, AACS, EPB41L3, LRP1, MCF2L2, ZNF169, SLA, NRXN1, WDR17, RAPGEF1, PMAIP1, TGFBI, NINJ1, TLE3, KPNA5, JARID2, AZIN2, RASGRP3, KIAA1549L, ADAM8, RIN2, MPEG1, MZB1, CORO1C, RWDD2B, ERBB4, OR10H5, KCTD1, ZNF585A, HTT, RAB8B, C14orf93, THBD, MRPS11, CTDSP1, SH3KBP1, DOCK7, BRIX1, PTBP1, FBXO5, NAV3, EOMES, SCOC, MTHFS, NTRK2, PPAT, GRIN2B, BMPR1A, PAXX, TGFB1, RBM10, CCNA2, NFAM1, GPR135, CEP43, PIK3R5, PHKA1, USP6, PPAN, ZNF487, PSTPIP1, TTC7A, NCOR2, FAM220A, ARL6, GLIPR1, RUMY2, IQSEC1, RIN3, GTF2H5, ST8SIA1, MAN2B1, CYBB, TRPM2, MUC6, DPYSL3, DTD1, PVRIG, TREML1, IGF2R, ANK2, CAPS2, ITGA5, HEATR5B, MEFV, POLG, EML6, AP5B1, BMPER, CNTNAP3B, ARHGEF35, MOXD1, MAZ, FCN1, CADM2, SNN, CEP41, NUDT6, DIAPH1, LRRTM4, MYH9, PLP2, NRGN, FMNL1, CFP, DUSP5, PSAP, F11R, MOB3A, TET3, TEX264, PHLDB1, NUMA1, OR4K2, INTU, DVL3, MBOAT7, PTTG1, DOK1, DOCK2, SH2B3, ASF1B, SGO2, AIM2, CCR1, MXD1, SCN2A, C5orf63, GPR132, HSH2D, ZBTB7B, PAWR, ZNF347, SLC44A5, LFNG, DPY19L4, PACSIN2, PLA2R1, GCSH, ATP6V0D1, KCNJ14, KIF6, DOCK10, TBC1D8, PLCB2, APOLD1, UACA, RARS1, C15orf40, ZDHHC5, ZNF793, CD300E, LIMS1, SRPK2, OLR1, TTYH2, PPBP, UTRN, CLEC7A, BIRC5, FPR2, ITGAX, AOAH, SPAG16, KCNN3, GIMAP6, SERPINB9, TMEM106C, RPS6KA6, RASGEF1A, ZNF26, ZNF568, IFFO2, SPARC, RASGRP4, CYB5A, CSMD3, CSF2RA, PCGF6, IL1RN, SHMT1, DTWD1, PTPRG, NAGK, TVP23C, RGPD6, LILRA6, SF3A1, TANK, GRN, PAFAH1B3, MCM4, GOLGA6L9, ALAS1, CCR7, ASAP1, STK4, HMMR, VCL, SLC25A16, NAB2, IVNS1ABP, SLC2A5, FSD2, MIEF2, TMEM109, DUSP6, PDCL, HELZ2, NEDD4L, CD55, TCIRG1, CDCA2, RELA, GPR155, KLF2, BRIP1, GPAT3, STX12, NFE2L2, FAM227B, MAPK7, MAT2A, ELP4, HECTD2, INPP5D, NDFIP2, ANKRD16, GNA15, QPCT, BCL2L15, MS4A2, ZNF639, B4GALT5, AHNAK, NIBAN2, CALHM2, CDKN2C, BRD1, ZNF688, PFN2, EFCAB14, SEC16A, SPI1, IGF1, TCEANC, YAP1, ZNF726, CDKN1A, TBC1D3D, TNIP1, TAGLN2, GAB2, HUWE1, PLPP2, NTAQ1, IER3, SLFN5, ITPR2, KPNA2, ATP11A, ILDR2, CRTC2, PSMD12, PSMD14, LIMK2, ADAM9, ABI3, ZNF778, CNTNAP2, TNFSF14, SORBS2, PPP1R3B, CDK11A, C5AR1, KCNMA1, ZNF283, INPPL1, PSMD9, RETREG3, TMEM231, ADAM23, FAM168A, SLITRK5, ACSL6, EIF4G1, TAF1, RRM2, MYO3B, TTYH3, COL27A1, SMARCC2, ESCO2, PTPN22, OR7D2, MYO5B, AGBL2, NFIA, NFKB1, DMXL2, DOK3, GAA, NABP1, IFT22, IL10RA, HOMER3, FLNA, ARHGEF10L, MACROD2, GPR180, CD300A, RAP1GAP, PGM5, BUB1, ALG14, SEC22A, FES, LRRC20, CHD3, LOC124906010, SPOCK2, MAST3, PHGDH, GRAP2, NUP153, MPIG6B, IFNGR1, NLRP12, FRRS1L, CACNB4, GARIN1A, CATSPERG, SLC4A8, SBDS, ELF4, CCNB2, EZR, RXYLT1, INO80, ZNF514, RGS13, CSNK1D, RIPOR1, CHSY1, VSTM1, TF, DOCK11, SELENOM, MYO15B, GAN, STXBP4, IQGAP1, HAUS3, ZFP14, MSH2, KMT2C, CYB5R2, FAM184A, DOCK8, AHR, MAP1A, IL1B, NADK, ZBTB7A, OR7C1, CA5A, CD5, SLC6A6, CTSD, VCAN, CDCA3, METRNL, FADD, BAZ2A, PLEKHO2, SLC5A10, CKAP2L, ITGAL, CDK11B, CRK, GATA6, ETV6, EMP1, CD99, ABCG2, TICRR, NAV1, BRCA1, ZFHX4, COL5A2, MC1R, RBFOX3, CLEC4E, TET1, CNKSR2, SOX6, NUF2, TPP1, FOXM1, CAMTA2, CD163, LENG8, PRKAR2B, SERINC3, ZMIZ1, MYO1F, ADD2, SLCO3A1, WEE1, NBPF26, FAM78A, TOP2A, NUDT12, FCAR, CST3, PTGS1, ARHGAP9, SPNS1, CIMAP1B, SNX22, CENPF, BCL3, OR7D4, ANKUB1, PCCB, CADM1, C16orf54, TPH1, POLR2A, BRD3OS, TUBB1, BLTP2, NCOR1, NFKB2, PCLO, SUN2, MAP3K7CL, LPCAT1, BTAF1, TMEM167A, PRICKLE2, F5, TRMT9B, UBXN11, XKR9, EEF1B2, PHLDB2, CD14, RAB5C, CTLA4, CFAP251, ITGAM, FBRS, COL24A1, CACNA1A, ORC4, MEOX1, GALNTL6, EAF2, ARHGAP8, MRTFB, PTPRE, CBX6, TRIM73, GP1BB, FLRT2, PXN, RHBDF2, TMBIM1, ANKRD62, PRKCD, LRRC57, FZD3, C19orf38, TMEM131, KRT1, ARMC9, LGR4, TMSB15B, TRIM26, PDZK1IP1, MOB3B, ADAR, FBXO43, ICAM1, ACTN1, NCOA5, CYP1B1, APOBR, MIMS1, KLF8, CAV1, SLC43A3, NEK6, KCNA2, C1QB, SETD1B, WIPF1, CLEC5A, RPRD1B, TREM1, CCDC141, MADD, LRP6, TNFAIP2, GPHRA, COL9A3, TAF11L10, NUDCD2, CEP55, WFDC1, ARHGAP42, ZMIZ2, HDIP1, UBR4, MMS22L, EPM2A, ZNFX1, TYROBP, ABHD2, TNFRSF1B, ADAM17, PLCE1, DCBLD1, MYLIP, LCLAT1, E2F5, TMEM178B, PRKDC, KLF9, WWTR1, GLB1L3, CHMP6, REL, PLEKHG7

Column: 12879_2024_8973_MOESM1_ESM.xlsx-Supplementary_Table_5-Unnamed_1
Genes (793): SCN3A, RASGEF1A, ACTN1, CDKN1A, PSMD12, ICAM1, POU4F1, SORBS2, CCL4L1, ATP6V0D1, ANKRD62, EIF4G1, NUF2, ZNF556, FADD, IL1RN, STEAP4, NFATC3, DOK1, UHRF1, KPNA5, ZNF519, DIAPH3, PFKFB2, HSH2D, RAB8B, QPCT, BRD1, FKBP7, BIRC5, MBOAT7, ALG14, ARL6, CAVIN2, MXD1, REL, LSP1, CD5, ZBTB7A, LRRTM4, GP1BB, LMTK1, KCNN3, RPS6KA6, PAF1, FAM168A, ARRB1, PHLDB2, STK4, NADK, CMTR1, SPOCK2, OR10Z1, NFKB2, WDR17, ZNF568, KBTBD3, BRD3OS, CFL2, PLCE1, TCEANC, TGFB1, SAMD9, HUWE1, SF3A1, TBX21, SLFN5, IVNS1ABP, DLL1, PDCL, TNIP1, ZNF487, MOB3A, TBC1D8, SETD1B, CD300LB, YAP1, NEDD4L, SCOC, ZNF778, CTLA4, MADD, KCNJ16, SPAG16, GARIN1A, DOCK7, ZNF793, LRP6, RIN3, FLRT2, ITGAL, NIBAN2, METRNL, CHAF1B, GPR132, FARP1, LILRA6, TNFSF12-TNFSF13, RRM2, BLTP2, MCUR1, SLC25A16, BRIX1, HILPDA, FBXO5, RBM10, DPY19L4, TUT7, C5AR1, MS4A2, ITGAX, PCCB, CD300E, ZNF672, CYB5R2, PSD3, DCBLD1, UBE4A, LIMS1, LCLAT1, CLEC4E, PSAP, B4GALT5, COPG2, OR4K2, CHD3, GLIPR1, TREML1, ZNF283, PLEKHG7, SLC6A20, ZNF677, FANCE, CSF3R, TLE3, ABI3, ST8SIA1, LFNG, TNFAIP2, NT5DC3, PAFAH1B3, TICRR, NOS1, MRPL48, TP63, PPP1R3B, DNAH14, RBFOX3, KCNA2, DOC2A, SNN, C16orf54, FOSL2, ADD2, CTSD, REG4, NFE2L2, ADAM8, EEF1B2, CCL4L2, MUC6, CDCA3, TRIM26, CLCN6, IFFO2, EMP1, RARS1, TNFRSF1B, GIMAP6, NRXN1, RGS1, DAB2, CACNB4, PROX1, UBXN11, SLITRK5, PLEC, C19orf47, TAGLN2, HDGFL3, ATXN2L, ESRRG, CKAP2L, CCL2, DIAPH1, CATSPERG, TTYH2, VCAN, PCGF6, RUNX3, ELF1, CADM1, NFKB1, HTT, CLEC7A, TYROBP, GAB2, ZSWIM6, MC1R, MOXD1, BCL2L15, PGM5, ARHGEF35, CYP1B1, GAN, CFP, ZFHX4, F11R, FGF13, CDC42SE1, BRIP1, CLEC10A, ASF1B, PVRIG, NUDT12, SEC22A, NINJ1, EZR, GPR135, CNTNAP2, ZNF726, PLXNB2, ELF4, STAB1, FGGY, TTC7A, ZYX, GPAT3, MAT2A, FAM220A, RAP1GAP, MIEF2, C14orf93, GALNTL6, RGPD6, ACSL6, CCDC141, TBC1D2, EPB41L3, PHLDB1, ALAS1, AHNAK, TMEM167A, ANK2, B3GALT4, PXK, HDIP1, POPDC1, PLPP2, RNASE6, IFT22, RGS18, CCDC9, SLC43A3, ARHGEF10L, SLC44A5, HELZ2, FERMT3, SH2B3, PACSIN2, CRK, ST14, SH3KBP1, GRIN2B, AP1S2, IFNGR1, FCN1, LARGE1, CHSY1, VAMP5, CEP55, MZB1, PLEKHH3, TOP2A, MYO9B, UBA7, KNSTRN, NBPF26, MPIG6B, ADGRE5, COL5A2, STXBP4, LRRC57, INAFM2, FES, DENND4C, SLC35E3, FBLIM1, PPAN, ZNG1F, STX12, DOCK10, DOCK11, PRKDC, UACA, NABP1, SP1, KDM2A, DENND5B, PRKAR2B, FHIP1B, TVP23C, ARHGAP8, STK40, NBEAL2, DUSP6, WFDC1, DNAJC5B, DPYD, TNFSF14, NOD2, TMSB15B, RAB5C, TTYH3, KMT2C, CLYBL, B3GNT5, ADAM23, SELENOM, CFAP251, SLC5A10, RIPOR1, NEK6, PTBP1, ITGA5, MAP1A, ARAP1, SGO2, NLRP12, GRAP2, SMARCC2, RIC3, AZIN2, KCNMA1, OLR1, RPRD1B, PXN, SMIM8, NCOR1, PRELID2, PTTG1, PLP2, E2F5, MSH2, ADAR, GPR155, ARID5A, CD300A, SPA17, EAF2, KIAA1549L, CTAGE6, ILDR2, CLEC5A, CIMAP1B, PTGS1, LIMK2, GNAI1, CD163, RWDD2B, CCNA2, DNAL1, NUMA1, ROCK1, PLXND1, INTS1, JARID2, KCTD1, DSEL, FCAR, CDKN2C, CTSZ, APLP2, CALHM2, MYO1F, PMAIP1, ZNF185, RASGRP3, USP6, MSN, TOR4A, MACROD2, LPCAT1, PRORP, TTC21A, BRCA1, TMEM40, ORC4, CST3, TPP1, OR7D2, VCL, FBRS, RUMY2, SHMT1, FBXO43, APOLD1, MOB3B, MAN2B1, AGBL2, PGM3, ERBB4, SP2, USP44, CEP131, ZBTB7B, MYO5B, PAWR, KCNJ14, ZC4H2, CCNB2, EMILIN2, IER3, TMEM231, KLF9, NTAQ1, AACS, MCM4, CNTNAP3B, NFKBID, GRN, GPR180, DNAJC5, NFAM1, GIMAP4, ABHD2, GOLGA6L9, MRTFB, ZNF169, RSAD1, CCDC34, FITM2, C5orf63, PAAF1, TEX264, FGR, ZNF639, CDK11A, PRPF6, PPBP, TANK, IL1B, HEATR5B, NAV3, CENPH, MAD2L1, OR7D4, FGD4, SRRM2, WSB1, RIN2, B4GALT1, SNX22, CAMTA2, NCOA5, NAGK, PHRF1, WIPF1, PTPRG, PRPF8, SEC16A, OR7C1, CDCA2, INPP5D, GRIN2A, ETV6, GPAM, HDAC4, CLMB, RARA, CAPS2, TRIM73, COL24A1, ZFP14, TREM1, LDLRAD2, EMP3, VANGL1, ZNF514, SERPINB9, ZNF585A, FOXM1, NUP98, DOCK8, CTDSP1, CCDC150, TSHR, CNKSR2, ZNF688, CEP41, CDK11B, C1QB, NAV1, BCL3, BMPR1A, GRIK4, EPM2A, HAUS3, TAF1, SCN2A, ESCO2, LRP1, MUC12, HDDC2, ZNF483, SLC6A6, CGRRF1, ANKRD11, SLC25A33, TMEM200A, GTPBP1, MEFV, FMNL1, GNA15, TMBIM1, IGF2R, LRRC20, THBD, FTSJ3, CBX6, SUN2, FPR2, ZNF385A, ZNFX1, ABCG2, C15orf40, ZBTB10, ADAM17, CD93, PIGP, TMEM109, PTPRE, TMEM131, KPNA2, MAPK10, MEOX1, MPEG1, ARMC9, ZMIZ2, SLC4A8, MCF2L2, TMEM106C, JAK2, FAM184A, RETREG3, C19orf38, SUPT6H, ZMIZ1, RXYLT1, GCSH, GTF2H5, MED12, CRTC2, LYST, USP36, KLF8, SNTG1, PLCB2, TMEM178B, ADCY7, CSTA, SPARC, CA5A, BTAF1, SGSM1, FLII, ZNF462, SART3, BUB1, SLA, PLEKHO2, ZNF26, FFAR2, ATP2B1, GPHRA, FSD2, PSMD14, C1R, HLCS, SLCO3A1, INO80, RASGRP4, CCR1, RHBDF2, DYNC1LI2, POLR2A, DTD1, BAZ2A, NUP153, SCUBE1, TCIRG1, MAST3, INPPL1, ELP4, WWTR1, IQGAP1, CENPL, PPIAL4G, UBR4, KIF24, IL10RA, TEX9, TRMT9B, MIMS1, USP24, CTDSPL, PHGDH, CEP43, AIM2, SPI1, KIF6, FRRS1L, PSTPIP1, EML6, CES1, UTRN, CYB5A, PTPN22, NDFIP2, ADAM9, MAPK7, CSMD3, OR8H1, CHMP6, SGCE, MYLIP, HOOK1, NCOR2, NDRG1, COL27A1, STK10, AKNA, AKAP7, SLC2A5, F5, ANKRD16, GAA, MRPS11, MAGED1, CD99, TUBB1, NPIPB3, MCMDC2, FAM111B, BIRC6, PIK3R5, KLF2, SERPINB2, LGR4, ITPR2, EFCAB14, AOAH, RAPGEF1, LTBP2, WEE1, NUDT6, TBC1D3D, SRPK2, TGFBI, SBDS, MPDZ, RUFY1, MYO3B, TMEM272, TLR2, XKR9, HOMER3, PTPMT1, PLA2R1, DVL3, BMPER, MTHFS, PPAT, CCR7, PPP1R10, DPYSL3, DUSP5, ASAP1, MAP3K7CL, F13A1, PRICKLE2, TET3, EOMES, TLN1, MYH9, NHERF1, TNIK, SPC24, CENPF, NTRK2, CORO1C, NFIA, CACNA1A, NUDCD2, FAM221A, PFN2, GLB1L3, DOK3, FAAP20, TPM4, FLNA, TET1, SIRPA, KDM6B, CD68, FZD3, ZDHHC5, NAB2, PGR, APOBR, GCNT2, TSLIG3C, CD55, ITGAM, SLC35D4, ITGB3, TTC9, PCDH9, OGFR, TF, ARHGAP9, SULF2, CCL3, MYLK, FAM78A, TZMP1, PDZK1IP1, ANKUB1, INTU, SLC11A1, MYO15B, NRGN, MMS22L, SRSF4, PAXX, SERINC3, TPH1, DOCK2, POLG, PSMD9, MROH7, TNFRSF1A, CD14, PRTG, GATA6, SHROOM1, RGS13, MYO1G, ZNF583, IGF1, NEK10, ATP11A, NOPCHAP1, AHR, DTWD1, SOX6, RELA, FAM227B, PBLD, DMXL2, ARHGAP42, PCLO, TRPM2, VSTM1, PPP1R9B, CCHCR1, CADM2, LILRA4, OR10H5, PHKA1, CSF2RA, ZNF347, USP11, HECTD2, HJURP, LENG8, PRKCD, TASL, AKAP19, THRAP3, CAV1, DYNC2I2, SPNS1, KRT1, COL9A3, CYBB, PCDH7, HMMR, GOLGA6D, MAZ, AP5B1, CSNK1D, IQSEC1

Column: 12879_2024_8973_MOESM1_ESM.xlsx-Supplementary_Table_6-Unnamed_3
Genes (33): MMP9, PTK2B, LYZ, SLC4A1, ANXA1, LDHB, H2AC12, MPO, S100A8, RETN, HNRNPA2B1, TKT, AHNAK, ACTB, H4C8, PF4, YWHAZ, NUCLEOLIN, CFL1, LSP1, LTF, DNAJC13, CAMP, PPBP, MYL6, FGB, NPM1, S100A12, S100A9, MYH9, H1-4, DEFA3, HP
